Paper: PMC5473897
Gene lists read by software from the paper's tables and supplementary files (Rummagene). Names were converted to human gene symbols, whatever the organism studied; row order is not kept.

Column: 41598_2017_3295_MOESM2_ESM.xlsx-Table_S1-Unnamed_1
Caption: and a change > 30% magnitude in expression. Probe IDs are listed in Table **S1**  Supplementary Dataset 1
Genes (1050): SLC43A3, C1orf116, GLE1, KRT4, RAB27B, SC5D, KRT78, ADGRG1, ZNF846, MAL, MUC20, KLF12, MAP3K5, SCARB2, INTS13, SLC75A1, NEK3, SLC25A15, HMGB1, GPR63, SMAD5, SYNPO, MCM2, PRR5L, EXOSC8, AFF1, TMEM216, SAXO6, WIPI1, CHST2, FAM135A, POLR3C, DFFB, ARHGEF37, DAPP1, HCLS1, CHD9, PELI1, CEACAM1, TBC1D14, MYO5B, MSRB2, CRYAB, YPEL5, LAMB3, TNFRSF10D, DHRS11, SCOC, DBF4, MMP28, MAFB, CPEB4, TENM4, DSP, MANEAL, TMEM134, CENPF, RUVBL2, MYO5C, SULT2B1, FAM216A, MCUB, IL1R1, KIF26A, RNF141, GAK, MCAM, H1-10, LY75, PHLDA3, MTSS1, NT5C3A, AKAP1, PARPBP, NLRP1, CDA, PALM2AKAP2, NPW, FKBP11, NECTIN4, AKTIP, IVL, PIGG, SLAMF9, NDRG2, FUT2, LAMTOR3, HLTF, PROM2, DUSP2, ERC1, KRT8, MAOA, SYT14, XK, OCIAD1, LETM1, CYB5R2, ME1, CARD6, CLIP1, PRKCI, ZBTB2, LTBP3, OXCT1, HTT, CXCL5, SPRR1B, SFN, CDKN2C, SCLY, SLC30A5, TRIM2, NOL8, RBL1, MAMDC2, CLIP4, MCOLN3, OTUB2, ARL14, IP6K2, WNT5A, STON2, SPMIP8, XDH, HECTD4, RFC4, MANSC1, TSPAN13, VSIG10, PHF19, ARSD, GTPBP8, CEACAM19, TFR2, TUBGCP3, IGSF3, PNPT1, CYB5D1, CTSH, BTG1, DUSP22, SLURP1, ZNF266, AATF, TASOR, GCNT1, ADGRF1, TP53INP2, RNASEL, ANP32A, PPL, MYO1D, AUTS2, PLD1, WDR1, WLS, SAT1, FAM81A, SRD5A3, CA13, ZCCHC7, SLCO1B3, NEDD9, MAEA, GSN, DGKQ, APH1B, CLSPN, CARD18, RHPN2, H2BC21, SDR16C5, SERPINB13, CTHRC1, IQGAP3, CILP2, TFCP2L1, CAVIN2, TNFRSF25, JUP, LARP6, MAST4, SDC1, CCDC152, SRSF10, TFDP2, TFRC, FRAS1, PPP2R5B, MYEOV, DYNLT3, ADGRF4, FAM114A1, TREX1, SPTLC3, SPINK6, SLC6A14, CDCA3, HIGD1A, CREBL2, SH3BGRL3, SEMA3C, RHOBTB3, CBX5, CYP4X1, MARS2, PHYH, DNAH14, AGA, ANLN, KCNMB4, KIF23, STAMBPL1, UGGT2, PXYLP1, DHRS1, OSTM1, HECTD2, IGFL2, ULK2, ARHGEF39, TGOLN2, MXD1, C1orf74, ZNF561, TAF13, RUVBL1, DDX11, PRSS3, UCHL1, CHIC2, CKS2, H2AC6, AGMAT, BAIAP2L2, CYB5R1, SPON2, BICDL2, PRMT6, GAL, APOC1, PTCD2, CD82, CLDN23, PIMREG, ST6GALNAC4, ADGRL2, CDSN, WSB1, SLC7A7, SNCA, EXOSC2, UNG, STIM2, TEX30, MN1, POLR3G, PERP, SPRR2G, HBQ1, ACOX1, ERLIN2, TERT, ULBP2, ZNF320, SPINK5, FBXO3, SLC25A18, SLC7A2, HINT2, CHML, SEC31A, COL4A5, CDCA2, TMEM79, TRIM73, IQCB1, RPP40, MELK, EFEMP1, EPB41L4A, BLTP1, PLAGL1, SNRPF, TMPRSS11E, WDR45, MBOAT2, FBXL5, S100A12, LURAP1L, SGPP2, BMP1, ZNF22, SPC25, THEM6, LAMP2, LTBP2, IRF1, TMBIM1, SLC39A8, RAB3D, C5orf46, LY6G5C, CYP27C1, GFM1, DENND1B, IDS, LRBA, CBR3, SDCBP2, ZNF83, PRRG4, GMPS, KRT17, UPK1B, CASQ2, ATP5ME, ALDH2, SBSN, MALL, CDCA8, CCND2, SEMA4D, PRPF3, DOK4, BLM, NCAPG2, COL17A1, FAM184B, POLR3K, PRDM1, TBL1X, AVPI1, PODXL2, GDPD2, GPD1L, CLCA4, KIF9, HELLS, SLC44A5, CLN6, POLQ, RAB20, LRATD1, MUC15, SLC35G2, INPP4B, TLR3, SLC26A2, HOXD10, HLA-B, SH2D5, NLRX1, SERPINB1, SLC16A3, PDLIM4, PCLO, LRIG1, E2F5, GPR160, NID2, MAN2B2, KLK10, RFC3, GRB14, DNAAF4, CHAC2, C18orf54, LRRC34, PCGF3, IL1B, EPS8L1, CEACAM5, PPFIBP2, ACAT1, CPE, KIFC2, CAMK2D, IFITM1, LIMCH1, HS3ST1, DRC11, CDCA7L, POLRMT, PNPLA6, SPRR3, GPRC5A, TCOF1, SMC4, RNF20, NOD2, RAB11FIP1, STAC, ECHDC2, SLAMF7, MAN2B1, DUS4L, SLC16A7, ZNF326, TMEM132A, CLOCK, STX12, GTPBP10, GJB2, HOPX, CHCHD7, ELOVL4, SPHK1, SCARB1, OXSM, KLK11, PLAT, ZBTB10, PUS7, SUGCT, WASF3, ZNF318, TSTD1, ARMCX4, SPRR1A, CXCL14, RAB22A, IL36RN, ARMC10, ZNF883, NIPAL4, POLD1, ENTPD3, MCF2, TYMP, RFC2, TOPBP1, KLF9, NLN, MAT2B, H1-0, CDKN1A, CWH43, GCNT3, PURB, JPH1, GPR137B, SKA3, TP53, WFDC12, ICAM1, CLEC2B, KLK6, POC1A, PPBP, HAUS5, ALDH1B1, GKN1, SLC22A23, FAM161A, RPE, EEIG2, TPM2, RPRD1A, NCOA7, EMP1, SPOCD1, XPO4, CEP85, GUCY1A1, CKB, SYTL1, TBC1D31, RFX5, LCMT2, RAB5B, COL1A1, TTC22, FRYL, NEFL, TBC1D4, NRBP2, ATP2B4, CEP15, A2ML1, CCNE2, FIRRM, UQCC3, RIT1, GPM6B, PLEKHM1, MXRA7, SERPINB4, NUP205, HACL1, FHOD3, KRT16, LCN2, ACOX3, RTL8C, KCNK5, SERPINB9, C9orf40, CDC7, COPRS, SLC2A1, PLS1, GON7, SERPINA1, TLCD2, FBL, LGALSL, FUT6, DSC1, LYPD3, DNAH5, TWIST2, SLC25A36, BORCS7, SERPINB7, GPX2, TADA2B, EDNRA, PSG4, TGFA, ETV1, RAD54B, NDST1, TMEM117, MREG, POLD4, UCHL5, MDM2, PLXDC2, C12orf75, RABEPK, CASP2, S100P, TMC5, SAE1, MYLIP, KLK13, TMEM38B, ABCC4, NUB1, HOXD11, FBXL16, SLFN5, RAD18, CDH1, HPGD, TUBA1A, FANCD2, LAPTM4B, KLK12, RFC5, GTF2H2, FBLN1, FUCA2, RDH12, VPS53, FAM43A, HILPDA, ABCA5, AKAP12, SLC2A12, LMO7, NAGK, DZIP3, TNIK, EPHB2, UNC93B1, FKBP4, TMEM209, LRRC41, CMSS1, KIAA1549L, SRPX2, KRTDAP, FBXL17, MPHOSPH9, FANK1, NALF2, IL36G, WFS1, USP53, ERP27, TMEM204, PGLYRP4, MINK1, PRR9, ANKRD22, KIF3C, SKP2, HEATR1, AGR2, COMMD1, FANCG, TP53INP1, ADM, PAOX, ABCD3, PRSS21, HOXA10, KLK5, NICOL1, MFAP5, TP53I3, CTBP1, TOLLIP, DIAPH3, NECTIN3, MCRIP2, SSBP4, UBE2S, PSAT1, SORT1, TBC1D8B, GPR15LG, PSEN1, SP140L, GTF2E1, CAPN3, EDN1, SEC14L2, IFITM3, CSF2RB, ARLN, SMARCC1, KIAA0232, SLPI, ZNF750, S100A8, RYR1, DSG1, ZNF114, FGF13, CES2, SYNJ2BP, TMEM243, STRBP, ITGA4, PXDN, PRNP, LRAT, KIFC1, DSG3, DNASE1L1, YPEL2, EPHA4, KRT1, PRODH, HBEGF, PTPRB, BORA, CCDC169, CCDC34, MRE11, ABCB6, XG, CDKN2A, MUCL1, FUT3, SEMA4B, PDK3, NIPAL2, NIPA1, MKRN1, YEATS4, QDPR, RSPH1, EME2, NDUFA8, NUF2, TTC9, TRAIP, NSMCE4A, MZT1, SCNN1A, PLEKHG5, ENDOD1, PSIP1, PRSS2, ATAD2, AHI1, CHAF1A, NLRP10, LHX6, RAB25, NLRC5, CTSC, CPEB2, HASPIN, DYNC2I2, ADIRF, HIBCH, SACK1C, CERS3, ACKR3, STEAP4, LDAF1, ZC4H2, ERICH1, CRISPLD2, HES7, SQOR, DECR1, ADD1, LIX1L, MAB21L4, PLAU, PROSER1, BTG3, SCARA3, COCH, MPP1, GTF3A, GM2A, ACADM, SPMIP4, MID2, KIF13A, KRT34, CPPED1, PINK1, ZMYM6, FXN, LTAP1, DUSP18, EXOSC3, TUBB2A, DNAAF3, TMEM201, DDX18, ANKMY1, IFITM2, TBCK, ZNF518B, CCNA1, DEFB1, CNFN, PCCB, GLS2, RGS16, RAD1, LY96, SETD7, MMP1, IL1RN, BRCA2, GSTA4, ECM1, FAT1, FAM171B, RNF103, COPZ2, KANK4, RNLS, DIP2C, DHRS9, NOCT, TMEM45A, DIAPH2, KIF2C, ANK3, LYSMD2, SLC29A2, HLA-C, PLSCR1, FLRT3, FEN1, COQ8A, CDS1, RAD51C, ATP9A, CLCN3, CD24, ECHDC3, PPIC, TOM1L2, MSI2, DSC2, MVP, BFSP1, PLK1, LIN9, METTL25, CYSRT1, PYGB, ITGA7, MRPS31, PGBD5, IFRD1, CCDC9B, MGLL, CCBE1, PRPF4, SESN3, TCN1, ESCO2, GLI3, BLOC1S4, SLC27A5, NPAS2, BCL2L12, NATD1, PLA2G12A, ADAMTS1, CRYL1, CFLAR, SERPINB3, TCHH, CSTA, TENM2, NNMT, DLL3, QSOX1, P2RX5, SPRR4, LRPAP1, IRX5, ITGAV, SLC2A9, MCM10, CSNK1D, SERTAD4, NGLY1, RAC3, EML1, SERF2, PRDX6, CYFIP2, ZNF618, NOL4L, FAM168A, MPZL3, DNAJB9, EVC, KIF20A, ADGRA3, LZTFL1, MCM7, DUOX1, SH3RF2, CRACR2A, PDP1, PPARG, CCDC92, VSIG10L, FBLIM1, STOML2, CAB39L, CASP4, BCOR, THY1, ERCC6L, ABAT, HPDL, CTSB, TUFT1, TMEM86A, PI3, SPINK7, S100A9, HACD4, TRIM16, GTSE1, SLC16A5, DOCK8, PPARD, HMGA2, MKI67, ATP8B1, SMIM14, LY6E, TBC1D19, CPAP, RBM28, AACS, KNTC1, ZSCAN31, POLR1B, KLK14, LACTB2, HS3ST3A1, RNASE4, RASIP1, DAPK1, ABCA12, IFI27, C3, C6orf132, AKR1C3, PTGR3, IFT56, SF3A3, HOXB7, NFE2L1, DNAJC2, RAB9A, FAM193A, SUPT16H, SKA1, CALML3, TTC7B, ETFDH, FAM167A, ACYP2, ICA1L, CAST, TMEM107, POP7, SDR9C7, CIP2A, CALML5, TIMM10, ZNF365, ABHD10, ZBTB16, SLC68A1, MSX1, FBXO41, KLK7, ARHGAP11A, FAM171A1, CTSV, NEBL, PHLPP1, KLC1, H2BC5, SPRR2B, CLCA2, BNIPL, MLF1, LRP10, OPTN, TMEM40, PIGM, SAPCD2, S100A7, MAGED2, CDKN2B, NEMP1, SNX10, CKAP2, USP46, PTGER2, POLI, CD59, ACSL1, OCIAD2, ZDHHC23, MAP9, EXOSC5, SLC25A33, STARD10, PKN3, RABGAP1L, CCN1, CCNH, ZSWIM8, EMG1, GCLM, PCDHB14, TMEM158, HLA-E, CLHC1, DMAC1, MXRA5, GLTP, RGS12, TEAD4, TMPO, PKMYT1, MOCS1, TOP1MT, MCM4, POLR1E, RPA3, NDUFAF6, RAD51AP1, MAP2, RHBDL2, NFIC, GSDMC, SLC38A7, NARS2, PAXX, SCD5, PNLIPRP3, CD302, HAUS6, PDCD2L, BMP2K, TPR, SP4, APPBP2, SCEL, ALOX15B, ACTL6A, EML2, KLHL7, CHSY3, CDK2, ARRDC4, TMEM184A, TCF3, PSG3, KRT6B, PSMG4, MTFR2, ENC1, HYAL1, CEACAM6, TAF4B, SMC2, CD320, MEAK7, CSTB, CHCHD10, NCF2, APOE, WDR35, NCOA1, SDHAF3, AHNAK2, U2SURP, TSPAN7, ANXA3, DLAT, ELMOD2, IL1A, SMPD1, ZNF721, FXYD3, CALB1, ZNF215, NRARP, CRCT1, ANKS6, CRABP2, CDC25C, CNOT10, HGSNAT, TBC1D30, SLC66A3, ZNF185, SUV39H2, IGFL1, METRNL, HELB, ALDH5A1, SFRP1, C4orf33

Column: 41598_2017_3295_MOESM2_ESM.xlsx-Table_S4-Table_S3_Differentially_methylated_regions_DMRs_in_HPV-positive_keratinocytes
Caption: and a change > 30% magnitude in expression. Probe IDs are listed in Table **S1**  Supplementary Dataset 1
Genes (84): ARX, C6orf118, L3MBTL4, OR4D1, RAB9B, SYTL3, ADRA2C, OCA2, DYDC2, LIN7A, TRIM40, BCOR, GLUD2, ZBTB35, NR2E1, ZNF157, PAX9, LTB4R2, SLITRK5, VN1R4, NIP7, PCDH10, OR1A1, KIF26A, MAGEB4, C17orf58, SERPING1, IL40, ADRA2A, GJD4, DDX25, MSRB2, GATA1, PTPRO, ATP4B, ZSCAN5A, ARHGAP6, RPS6KA2, P2RY14, MACROD1, CCND2, MGMT, GSTCD, ABCB7, ATP6AP1, AKAP8L, MEI1, CD1D, HLA-E, ARL14EP, RUNX3, KIRREL2, DLGAP2, APCS, GLYATL1, HOXD10, FABP3, TKTL1, ACADL, ZIC4, DOC2B, TRH, SMOC2, GRAMD1B, LIN28A, MGLL, BDKRB2, RASGRP2, TRPC5, CDK5R2, SLC15A1, ACP5, LHFPL1, STK32C, PROM1, PFDN6, TNF, GCA, FAM110A, QPCT, SALL1, TMEM192, NSUN7, DOK6

Column: 41598_2017_3295_MOESM2_ESM.xlsx-Table_S5-Table_S4_Combined_gene_expression_and_methylation_DMP_changes_in_HPV-positive_keratinocytes
Caption: and a change > 30% magnitude in expression. Probe IDs are listed in Table **S1**  Supplementary Dataset 1
Genes (138): LTBP3, KRT1, SFRP1, EPSTI1, OTUD3, DENND3, TNFRSF25, RBMS3, NALF2, TNFRSF8, CENPV, SCCPDH, MAFK, CPEB4, KLK7, SLC16A3, FAM135A, SMAD5, HLA-E, TSPAN13, TFPI2, TAF7, CLN5, DAB2IP, NAMPT, PSMG4, SLC43A3, NAV1, DBNL, SNX10, NDST1, APOE, CHST2, SLC25A26, CDKN2A, SLC6A14, MTSS1, CCNA1, ABAT, PNMA1, CRNKL1, CDC50B, SIK3, ADGRF4, DGKQ, NDRG3, MEST, C3, VARS2, PON2, IGSF3, PLEKHG5, CTBP1, TMEM254, LAGE3, DISP2, HS3ST1, EPS8L1, RFLNB, ITPK1, ASPHD1, COL16A1, ITGB5, TMCC1, MBOAT2, EVPL, TRAF3IP3, ZBTB38, RAB8B, KRT10, CSNK1D, SLC22A23, SGPP2, POF1B, DRG1, CEP15, NIPA1, TRIM2, DUOX1, MAN2B1, SART1, GPR137B, MFSD1, SIGMAR1, DLL3, ACSL1, HSPB8, DDAH1, ACP6, ABCC3, TNIK, HPGD, LCN2, SLC29A1, PSTPIP2, HOXD10, INPP4B, ZNF750, ABTB3, MAP2, GFM1, CYP27C1, PLEKHA7, SH3BGRL, SERPINB3, RAB27B, PDLIM5, CTSH, CTDSPL, KLK11, SCLY, FAM171A1, MYD88, GOLIM4, KRT6B, ANK3, RRAGA, BABAM2, MCM10, NPEPL1, GLTP, SLC30A4, KRTDAP, PAFAH1B3, ESPL1, MSRB2, UGT8, JARID2, MAMDC2, MYO5C, PLXDC2, CYBA, TRPC1, ELOVL4, KLRG2, DYNLT3, SH3RF2, MRPL34

Column: 41598_2017_3295_MOESM2_ESM.xlsx-Table_S6-Table_S5_Predicted_targets_of_ncRNA_encoded_by_the_HLA-E_CGI
Caption: and a change > 30% magnitude in expression. Probe IDs are listed in Table **S1**  Supplementary Dataset 1
Genes (57): PIGX, NEK8, LILRB3, GNPNAT1, DNAAF10, B3GNT6, PPM1B, ANKRD62, SGSM1, CPN2, PPP2R3A, MGAT2, DHODH, ALPP, RCC2, PHAX, FNBP4, FUT6, RAP1A, CD96, COX19, SUGP2, ELMOD1, HAUS3, CERS5, ZNF549, TMIGD2, TNFSF10, FFAR2, C6orf132, ZNF14, LOC102725035, MRPS10, NAIF1, LILRB1, TPRG1L, PPA2, MAX, TONSL, HM13, KIAA1191, ISY1, NLRP12, MANEAL, NMNAT1, NFATC2IP, PPIL6, STMN3, GNB4, RPS6KA3, DLG3, P3H4, PDGFRA, CEP104, MICOS10, PTK6, ABHD15
